Paper: PMC10033286
Gene lists read by software from the paper's tables and supplementary files (Rummagene). Names were converted to human gene symbols, whatever the organism studied; row order is not kept.

Column: 12931_2023_2395_MOESM4_ESM.docx-0-Table_S1_Antibodies_used_in_flow_cytometry_and_cell_sorting
Caption: [18, 19] and stained with Zombie Aqua (Live/Dead) together with antibody panel 1(Additional file **4**)  Additional file 4: Table S1. Antibodies used in flow cytometry and cell sorting. Table S2. Primer sequences used in RT-PCR. Table S3. Antibodies used for western blotting
Genes (12): PTPRC IL22 NCAM1 IL7R CD8A CD14 PTGDR2 CD19 IL3RA IL17A CD4 KIT
